Paper: PMC6549322
Source: Rummagene, which extracts columns of genes from supplementary tables. Genes are given as human symbols even where the study used another organism, and not in the table's order.

Column: 12967_2019_1944_MOESM1_ESM.docx-0-Gene
Caption: ChIP assay of NB4 and Kasumi-**1**  Additional file 1: Table S1. qPCR primer sequences
Genes (5): DAPK1, FGFR1, MAP7, PBX3, TRPS1
